Source: Rummagene, which extracts columns of genes from supplementary tables. Genes are given as human symbols even where the study used another organism, and not in the table's order.

Genes (6): CD74, GATA2, IL6R, IRF5, KLF4, TLR1
Column: jci-133-173116-s240.xlsx-Fig_S8-Unnamed_0
Caption: Supporting data values

Paper: PMC10721149
